Source: Rummagene, which extracts columns of genes from supplementary tables. Genes are given as human symbols even where the study used another organism, and not in the table's order.

Genes (1104): A2ML1, AAMDC, AARD, ABCA2, ABCA7, ABCC2, ABCC6, ABHD17A, ABI3, ACADL, ACAT2, ACCS, ACKR3, ACOT4, ACP7, ACSL1, ACSL5, ACSM5, ACYP2, ADAMTS19, ADAMTS8, ADCY10, ADGRG1, ADORA1, AHRR, AIFM3, AK8, AKR1C1, AKR1D1, ALDH1A2, ALDH1A3, ALDH1L2, ALDH4A1, ALKBH7, ALOX5, AMDHD2, ANGPTL2, ANKDD1B, ANKRD39, ANKRD6, ANKRD65, ANLN, ANO2, ANO8, AOX1, APC2, APEX2, APLN, APOL1, AQP4, ARAP3, ARG2, ARHGAP15, ARHGAP25, ARHGAP27, ARHGAP28, ARHGAP30, ARHGAP39, ARHGAP6, ARHGAP9, ARHGEF10L, ARHGEF28, ARID5A, ARL17B, ARL4C, ARMC3, ARMCX5-GPRASP2, ARPC1B, ARRDC2, ATF5, ATG10, ATP1B2, ATP2C2, ATP8B4, ATRNL1, AURKA, AVPI1, B3GALT5, B3GNT5, BACH1, BATF3, BBOX1, BBS4, BCL6, BMP2, BMP3, BRCA2, BRDT, BRICD5, BTBD19, BTN2A2, BTN3A3, BYSL, C10orf67, C12orf75, C15orf40, C1QC, C1QTNF1, C1QTNF5, C1orf210, C20orf203, C22orf23, C3AR1, C5orf34, C8orf82, CABP7, CAPG, CAPN10, CAPN14, CASKIN2, CASZ1, CATSPER2, CATSPERT, CAVIN4, CBLN3, CCBE1, CCDC163, CCDC170, CCDC191, CCDC40, CCDC73, CCDC74A, CCDC74B, CCDC85B, CCDC9B, CCL16, CCL28, CCNA2, CCND1, CCNJL, CCT6B, CD22, CD274, CD3G, CD99, CDC14A, CDC42EP2, CDC42EP3, CDCA4, CDH13, CDH8, CDHR1, CDK18, CDR2L, CENPB, CENPH, CENPI, CENPW, CEP152, CES4A, CETN2, CFAP53, CFAP58, CFAP70, CHCHD6, CHEK1, CHST12, CHST14, CHST3, CHST6, CIART, CIC, CIMAP3, CIP2A, CKAP2L, CKLF, CLBA1, CLDN10, CLDN15, CLDN18, CLDN5, CLEC14A, CLEC4A, CLMN, CLTCL1, CMC1, CMC4, CNGA3, CNKSR1, CNKSR3, CNMD, COCH, COL27A1, COL4A2, COL5A1, COL6A1, COL6A6, COLQ, CORIN, CORO1B, COX7A1, CPA4, CPED1, CPNE6, CPVL, CRB2, CREB3L4, CREG1, CRISPLD1, CRISPLD2, CROCC, CSF1, CSF2RA, CSF3R, CTU1, CTU2, CUTC, CUX1, CYBA, CYBRD1, CYP2D6, CYP4A11, CYTH4, DBX2, DCC, DCHS2, DCT, DDX11, DDX39B, DECR2, DEFB109B, DENND1C, DEPDC4, DET1, DHCR7, DHRS3, DHRS4L2, DHX58, DMGDH, DNAH14, DNAH5, DNAH6, DNAJC30, DND1, DNMT3B, DOCK6, DOHH, DOT1L, DPH6, DPP7, DRAM1, DRC1, DUS2, DUSP23, DUSP6, DUSP9, DYDC2, DYNC2LI1, E2F1, EAF2, EBF3, EBF4, EDA2R, EEF1AKMT1, EEFSEC, EEPD1, EFHD1, EFNB1, EGF, EHMT1, EIF2B3, EMILIN1, EML3, ENDOG, ENG, EPHB4, ERAP2, ERBB2, ERCC6L, ESAM, ESR1, ESRRA, ESRRB, ETFDH, ETNK2, ETNPPL, ETS1, ETV6, EXD3, EXTL2, EYA1, EYA4, FAAH2, FABP7, FADS2, FAIM, FAM135B, FAM156B, FAM186B, FAM20C, FAM43A, FAM47E-STBD1, FAM53A, FAM89B, FAM90A1, FANCD2, FANCG, FANCI, FAP, FBLN5, FBXL15, FBXL19, FBXO33, FCGRT, FER1L5, FES, FGD5, FGFBP3, FGFR3, FHAD1, FHDC1, FHOD1, FILIP1L, FIZ1, FJX1, FKBP2, FKBP5, FLG, FLT1, FMNL1, FMO4, FOLR2, FOSL2, FRAT2, FREM1, FRMD6, FSIP2, FURIN, FZD5, FZD7, FZD8, GABRB1, GABRE, GABRG1, GALK1, GALNT3, GALNT8, GALT, GAR1, GAREM2, GAS2L1, GAS6, GASK1A, GBGT1, GCHFR, GCNT1, GCNT7, GDF10, GDF9, GEM, GEN1, GFAP, GFRAL, GGACT, GGTA1, GIMAP7, GINS1, GINS3, GINS4, GJA4, GLA, GLI4, GLIPR1, GLIS2, GLIS3, GLOD4, GLUD1, GLUL, GMFG, GMNN, GNB3, GNG12, GOLGA8B, GOLGA8R, GPAM, GPR160, GPR17, GPR18, GPR19, GPR34, GPR82, GPSM1, GPT, GPX2, GPX8, GRAMD1A, GRID2, GRIK2, GSDMC, GSS, GSTA4, GSTM4, GTF2H3, GYS2, H2AC8, H2BC11, H2BC3, H4C14, H4C15, HAGHL, HAP1, HAUS4, HAVCR1, HCN2, HCST, HEBP2, HELLS, HERC6, HES6, HEXA, HEXD, HJURP, HLA-DMB, HLA-DPA1, HMG20B, HMGB3, HMGCL, HMGCLL1, HMGCS1, HMGN2, HOMER3, HPSE2, HR, HS3ST1, HSCB, HSD17B10, HSPB2, HTRA2, HYAL2, HYKK, IER2, IFI27L2, IFIT3, IFT25, IGF2BP2, IGFBP4, IKZF1, IL12RB2, IL15RA, IL23R, IL33, IL4R, IL7, IMMP1L, IMMP2L, IMPA2, IMPG1, IMPG2, INAFM1, INO80B, INSYN2B, IP6K3, IQCH, IRAG1, IRAG2, IRAK3, IRF2BPL, IRF7, IRS1, ISOC1, ISYNA1, ITGA11, ITGAL, ITGB2, ITGB3BP, ITPKB, IVNS1ABP, KANK4, KCNG2, KCNJ10, KCNJ2, KCNJ8, KCNK12, KCNS3, KCTD13, KCTD4, KCTD8, KDM4D, KIAA0319, KIAA1755, KIF20B, KIF22, KIT, KLF4, KNOP1, KNTC1, KRT10, L3MBTL1, LAMA2, LAMA5, LAMC3, LCP2, LCTL, LDHAL6A, LDHD, LDLRAD3, LEKR1, LFNG, LGALS3BP, LHFPL1, LIMK2, LIX1, LLGL2, LMTK1, LOC102723564, LOC102724200, LOC105369669, LOC105375434, LOC728743, LONRF3, LRAT, LRCH4, LRFN3, LRGUK, LRIG1, LRR1, LRRC32, LRRC37A2, LRRC37A3, LRRC40, LRRC4B, LRRIQ1, LSMEM1, LSS, LTBR, LXN, LY86, LYPD5, LYRM9, LZTS2, MAFB, MAFK, MAMDC4, MAN1C1, MAN2A1, MAP2K1, MAP2K3, MAP3K14, MAP3K6, MAP3K7CL, MAP6D1, MBD3, MBLAC1, MBNL3, MBOAT4, MCF2L, MCM6, MCMDC2, MCOLN1, MCOLN2, MCOLN3, MCUB, MDK, MED30, MERTK, METRNL, MGMT, MGST1, MICA, MICALL1, MID1IP1, MIDN, MILR1, MIXL1, MKS1, MKX, MLIP, MMAB, MMD2, MMP14, MMP15, MNT, MOK, MOSMO, MPEG1, MPP3, MPST, MPV17L2, MPZ, MRPL27, MRPL41, MRPL58, MS4A4E, MSI1, MSTN, MT1M, MT1X, MT2A, MTCP1, MTFP1, MTSS2, MUC20, MVB12A, MVP, MXRA7, MYBPC1, MYBPHL, MYCBPAP, MYD88, MYH14, MYH15, MYH7B, MYO18A, MYO1E, MYO1F, MYO9B, MYRIP, NACAD, NACC2, NAGS, NANOGP8, NBEAL2, NDE1, NDRG1, NDUFAF1, NEB, NEBL, NECTIN2, NEMP1, NES, NEURL2, NFAM1, NFATC4, NFIC, NFKBIA, NFKBID, NHERF1, NHERF2, NHLH2, NHLRC1, NIBAN1, NIT2, NKAIN2, NKAPL, NKX3-1, NLRC5, NLRP1, NLRP3, NMB, NMNAT3, NOSTRIN, NOTCH4, NOXRED1, NPFFR2, NPIPA3, NPIPB8, NPM3, NR2F2, NRIP2, NSMCE2, NSUN6, NT5M, NTSR2, NUBP1, NUDT2, NUDT6, NUTM2A, NXPE2, NXT1, NXT2, OARD1, ODAD4, OLFM2, OLFML2B, OPRM1, OR10AD1, OR11A1, ORAI1, OSCAR, OSMR, OVGP1, P2RY10, PACSIN3, PALM2AKAP2, PANK1, PAQR6, PARD3B, PARD6A, PARN, PARP10, PAXX, PBLD, PBOV1, PBX3, PCED1B, PCSK6, PCYOX1L, PDCD1LG2, PDGFC, PDLIM3, PDPN, PDPR, PDRG1, PEAR1, PEBP4, PECAM1, PEPD, PFKFB2, PFKFB3, PFKFB4, PGAP3, PGAP6, PHF7, PHLDA3, PHOSPHO1, PID1, PIEZO1, PIM1, PIM3, PIR, PIWIL4, PKIA, PLA2G4E, PLAAT5, PLAT, PLAUR, PLB1, PLBD1, PLCB3, PLEC, PLEKHO2, PLIN1, PLIN4, PLK3, PLK4, PLP2, PLPP4, PLPPR4, PLS1, PLXNA3, PLXNB1, PLXNB2, PLXNB3, PM20D2, PMEPA1, PML, PNPLA4, PNPLA6, PODN, POLD1, POLR1H, POLR2G, POLR2J2, POLR2J3, POLR3C, POTEM, POU2AF3, POU3F3, PPP1R18, PPTC7, PRCD, PRDM16, PRDM8, PRH1, PRICKLE3, PRKCD, PRKD2, PROKR2, PROX1, PRSS37, PRTG, PSD2, PSMA3, PSMB9, PSMC3IP, PTGDS, PTH1R, PTK6, PTP4A3, PTRH1, PXDNL, PYGM, QDPR, RAB13, RAB3IL1, RAB40C, RABL2A, RALB, RAMP3, RAP1B, RAPGEF4, RARA, RARB, RASA4, RASGEF1C, RASGRF1, RASIP1, RAVER2, RBM43, RCAN2, RCSD1, RECQL4, RELT, RFC4, RFX4, RGL3, RGMA, RGS5, RGS9, RHBDF1, RHBDF2, RIN3, RIPOR2, RITA1, RMDN2, RNASEH2A, RNF135, RNF181, ROM1, RPA3, RPP25, RPS16, RRAGB, RRBP1, RRS1, RTBDN, RUVBL1, RWDD2A, RXRG, S100A11, S100A13, S1PR3, SAMD4A, SBNO2, SCARF1, SCG2, SCML1, SCN1B, SCN7A, SCN9A, SCRIB, SDCBP2, SEMA3C, SEMA3D, SEMA4C, SEMA7A, SERF1B, SERTAD3, SERTAD4, SETD7, SFXN2, SGCZ, SH2B2, SH2D3C, SH3BP2, SH3TC2, SHC2, SHCBP1, SHMT1, SIGIRR, SIRAL2, SIRT4, SLAMF6, SLAMF7, SLC10A5, SLC10A6, SLC16A3, SLC16A9, SLC18A2, SLC1A4, SLC1A5, SLC22A13, SLC22A7, SLC24A2, SLC25A33, SLC25A48, SLC26A4, SLC28A2, SLC2A1, SLC33A2, SLC35C1, SLC35E2B, SLC35G2, SLC38A2, SLC38A3, SLC39A13, SLC39A14, SLC44A4, SLC47A1, SLC4A8, SLC67A2, SLC6A12, SLC7A11, SLC7A2, SLCO1C1, SLCO4A1, SLCO4C1, SLFN5, SLITRK2, SLX1A, SLX1B, SMCO4, SMIM10, SMIM19, SMIM3, SMIM30, SMIM45, SMIM5, SNRPE, SNTB1, SNTN, SNX16, SOD2, SORCS2, SPACA6, SPATA18, SPATA24, SPATA2L, SPC25, SPHK2, SPI1, SPMIP6, SPNS2, SPRING1, SPTBN5, SPX, SRARP, SSNA1, ST3GAL4, ST6GALNAC4, STAB1, STARD5, STARD8, STARD9, STAT1, STEAP3, STEAP4, STKLD1, STRBP, STUM, STX18, STXBP6, SULT1A2, SUN2, SURF2, SYCP3, SYDE1, SYNGR2, SYNJ2, SYS1, SYTL2, TAF4B, TAFA4, TAGLN2, TAMM41, TANC1, TAP1, TARBP1, TARBP2, TAS2R19, TAS2R3, TAS2R4, TAS2R5, TBC1D10A, TBC1D8B, TBX18, TCF19, TCIRG1, TCN2, TDRD6, TDRD9, TEAD2, TEAD3, TEC, TEDC1, TEDDM1, TEX14, TEX9, TFEB, TFPT, TGFB2, TGFBI, TGM2, THAP2, THAP7, THBS2, THEMIS2, TICAM1, TIMP2, TINCR, TLR3, TM4SF1, TMC8, TMEM100, TMEM119, TMEM123, TMEM128, TMEM129, TMEM132E, TMEM134, TMEM150A, TMEM150B, TMEM158, TMEM160, TMEM17, TMEM182, TMEM198, TMEM200A, TMEM204, TMEM218, TMEM80, TMIGD3, TMSB10, TNFRSF14, TNFRSF1A, TNFSF13, TNK2, TPST2, TRAF5, TRAPPC4, TREM2, TRIM47, TRIM67, TRIM7, TRIP10, TRPC3, TRPC5OS, TSBP1, TSC22D4, TSEN54, TSPAN18, TSPAN2, TSPAN33, TSPAN4, TSPO, TSR3, TST, TTC23L, TTC32, TTC8, TTF2, TTLL3, TTYH3, TUBB, TUBB6, UBALD2, UBASH3B, UBTD1, UCHL3, UNC13D, UNC5B, USH2A, USP17L15, USP44, UST, VAMP1, VAMP8, VASP, VAT1L, VIM, VRK2, VSX1, VWC2, WBP2NL, WDHD1, WDR54, WDR62, WDR86, WFS1, WHR1, WNT2B, WNT4, WNT5B, XKR8, XRCC3, YBX3, ZBTB32, ZBTB45, ZBTB7B, ZBTB7C, ZBTB8B, ZC3H12A, ZC3HAV1, ZDHHC11B, ZFP2, ZFYVE21, ZIC1, ZMIZ1, ZNF208, ZNF251, ZNF365, ZNF385A, ZNF419, ZNF449, ZNF467, ZNF485, ZNF513, ZNF517, ZNF524, ZNF530, ZNF534, ZNF581, ZNF593, ZNF600, ZNF672, ZNF681, ZNF703, ZNF732, ZNF761, ZNF77, ZNF771, ZNF816, ZNF99, ZSCAN5A
Column: Table_3.XLSX-Male_temporal_neocortex-gene_symbol
Caption: Click here for additional data file

Genes (1004): A2ML1, ABCC2, ABCC6, ACADL, ACCS, ACSM5, ACTL10, ACTMAP, ADAM21, ADAM28, ADAM33, ADAMTSL3, ADCK5, ADCY9, ADGRA3, ADHFE1, ADIRF, ADPRM, ADRA2C, ADRB2, AEN, AFG2B, AGAP5, AGFG2, AHNAK, AHRR, AHSA1, AIF1L, AJAP1, AKR1C1, AKR1C3, ALDH1A2, ALDH1L2, ALDH2, ALDH4A1, ALDH8A1, ALKBH1, ALX3, AMER2, AMIGO3, AMT, ANKRD13B, ANKRD23, ANKRD31, ANKRD53, ANKRD9, ANO2, AOC2, APLN, APOBEC3F, APOOL, AQP4, AR, ARAP3, ARHGAP15, ARHGAP25, ARHGAP4, ARID5A, ARL17A, ARL17B, ARL4A, ARL6IP6, ARMC5, ARMH1, ARR3, ARRDC4, ARSI, ASB11, ASIC3, ASPHD2, ATAD3C, ATG4B, ATIC, ATP2C2, ATP6V0E1, ATP6V1C2, AUP1, B3GALT2, B3GALT5, B4GALNT4, B9D2, BANK1, BANP, BATF3, BBOX1, BCAR1, BCAS1, BCL7C, BDH2, BMPR1A, BORCS6, BRICD5, BST2, BTC, BTK, BTN3A2, C11orf65, C1QC, C1QL2, C1QTNF1, C1QTNF5, C1orf54, C1orf74, C2, C2CD4C, C2CD4D, C8orf76, CACFD1, CACNG5, CALHM2, CALML4, CAPN15, CAPN2, CARD11, CARD14, CARHSP1, CASP7, CASTOR1, CASZ1, CCDC107, CCDC117, CCDC148, CCDC158, CCDC170, CCDC181, CCDC40, CCDC73, CCDC78, CCDC80, CCDC85C, CCL16, CCNA2, CCNI2, CCNJL, CD151, CD160, CD226, CD5, CDC6, CDC7, CDH17, CDH24, CDHR1, CDK11A, CDK2AP1, CDK2AP2, CDKN2A, CDKN2C, CENPE, CENPH, CENPL, CENPP, CENPW, CERS4, CFAP20DC, CFAP210, CFAP300, CFAP53, CFAP61, CFAP70, CFAP96, CHEK2, CHMP6, CHORDC1, CHPF, CHRNA10, CHST1, CHST11, CHST14, CHST7, CIAO3, CITED2, CITED4, CLASRP, CLCN2, CLDN5, CLEC14A, CLIP3, CLYBL, CMTM7, CNIH3, CNKSR1, CNTNAP3B, COL11A1, COL11A2, COL15A1, COL25A1, COL27A1, COL5A1, COQ10A, COX19, CPAP, CPLX3, CPO, CPT1B, CRLF2, CRYGS, CSF1, CSRP2, CTHRC1, CTSH, CTU2, CXCL5, CYP4A11, CYSTM1, DACH1, DAPK3, DAPP1, DBX2, DCAF12L2, DCAF4L1, DCXR, DDIT4L, DDO, DDRGK1, DEDD2, DEF6, DEFB109B, DEMA1, DERL3, DHFR, DHRS4, DHX34, DMC1, DMPK, DNAJA1, DNAJB4, DNAJB5, DNASE1, DND1, DOCK2, DOK1, DOLK, DOT1L, DPP3, DPY19L2, DRAP1, DRC8, DSG2, DTX2, DUSP6, DVL1, DYNC2LI1, DYRK3, DZIP1L, ECT2L, EDNRB, EEFSEC, EFCAB13, EGLN2, ELOA2, EMCN, EMX2, ENGASE, ENO4, EPAS1, EPHA5, EPHX1, EPOR, ERG, ERRFI1, ESAM, ETHE1, EYA1, EZR, FAM110C, FAM110D, FAM131C, FAM156A, FAM156B, FAM174C, FAM180A, FAM222A, FAM43A, FAM47E-STBD1, FAM53B, FAM89A, FANCE, FAT2, FBRSL1, FBXL14, FBXL6, FBXL7, FBXO2, FBXO32, FBXO46, FBXO8, FCAR, FCHSD1, FGD3, FGF1, FHL3, FIGN, FIRRM, FKBP10, FKBP4, FLCN, FLI1, FLNA, FLT4, FMO4, FOXP2, FRK, FRMPD2, FTSJ3, FUT1, FXYD3, FXYD5, FYB1, FZD8, GABPB1, GABRG1, GALNT12, GAREM1, GAREM2, GAS1, GBGT1, GCHFR, GCNT7, GDF10, GEM, GIMAP6, GIMAP7, GIPC2, GJA4, GMEB2, GNA15, GNAL, GNB1L, GNB3, GNRH2, GNRHR, GOLGA8J, GOLGA8N, GP1BA, GPAT2, GPC2, GPCPD1, GPR137, GPR146, GPR160, GPR179, GPR35, GPRIN3, GPSM1, GPX3, GRIN3A, GSTM3, GXYLT2, H2AX, H2BC11, H2BC3, H3-3A, H3C4, H4C14, H4C15, H4C2, HAP1, HAUS1, HAUS3, HELLS, HERC6, HES6, HFE, HFM1, HGH1, HGSNAT, HHEX, HIF3A, HLA-DMA, HNF1A, HNRNPD, HPCAL1, HPSE2, HS3ST5, HS6ST1, HSBP1L1, HSD17B1, HSD17B14, HSD17B7, HSH2D, HSPB2, HSPB8, HYAL1, HYAL3, ICAM2, ICAM3, ID3, IDUA, IFRD1, IGFBP7, IGFL2, IGSF1, IGSF5, IL15, IL17RB, IL18BP, IL20RA, IL23R, IMMP1L, INO80B, INPPL1, INSL6, INSM1, ISY1-RAB43, ISYNA1, ITGAE, ITGAV, ITPKB, IZUMO4, JAG1, JMJD6, JMJD7, JOSD2, JTB, KANK2, KANSL1, KATNAL2, KCNG2, KCNJ10, KCNJ2, KCTD11, KCTD4, KDELR3, KDR, KIAA0930, KIF26B, KLF4, KLHL17, KLHL21, KLHL25, KLHL35, KLLN, KNOP1, KNSTRN, LAMA2, LAMA5, LAMB2, LAT, LCA5L, LDHA, LEAP2, LEKR1, LEP, LHFPL1, LHX2, LIME1, LIN9, LOC101927345, LOC102724200, LOC105369669, LOC441239, LONRF3, LOXL2, LOXL4, LPIN3, LRIT3, LRP5, LRR1, LRRC14, LRRC2, LRRC3, LRRC37A, LRRC37A2, LRRC37A3, LRRC3C, LRRC45, LRRC4B, LRRC71, LRRCC1, LSMEM1, LSMEM2, LST1, LY86, LYG2, LYRM9, MACC1, MACROD1, MAD2L2, MAGEA10, MAMDC4, MAP1B, MAP2K3, MAP3K7CL, MAP4K1, MAPDA, MAPKBP1, MARCHF3, MARS2, MBLAC1, MCOLN3, MCRIP2, MCUB, MDGA1, MEMO1, METRNL, METTL25, MFSD2A, MICALL2, MICB, MID1IP1, MIER2, MIS18A, MKX, MMD2, MMP15, MMP24OS, MOB3C, MON1A, MPIG6B, MPL, MPLKIP, MPZ, MRAS, MRM2, MROH8, MRPL18, MRPL34, MRPL36, MRPS6, MS4A10, MS4A4E, MSANTD1, MSTN, MT1M, MT1X, MT2A, MT3, MTMR8, MXD3, MYCBPAP, MYH15, MYOM2, MZF1, NAGS, NAIP, NALF2, NBPF15, NBPF19, NBPF26, NCAN, NCAPD3, NCKAP1L, NDOR1, NEBL, NEDD4, NEIL1, NELFA, NEURL2, NFATC4, NFKB2, NHEJ1, NHERF1, NHLH2, NKD1, NLRC4, NMI, NMRK1, NOMO2, NOP10, NOP2, NOXRED1, NPFFR2, NPHP3, NPHS1, NPIPB6, NPIPB8, NPNT, NR2E1, NR2F6, NREP, NRL, NRP2, NT5M, NTHL1, NUDT17, NUTM2G, NXT1, OCIAD2, ODAD1, ODAD3, OGFOD2, OR11A1, ORMDL2, OSGIN2, OXER1, P2RX7, P4HA1, P4HA2, PADI2, PAK4, PAPLN, PASK, PAXX, PBLD, PBXIP1, PC, PCGF6, PCK2, PCOLCE, PCYOX1L, PDCD1LG2, PDE4DIP, PDGFRB, PDIA4, PDK4, PDLIM2, PEAR1, PET117, PEX12, PGAP6, PHETA1, PHKG1, PHLDB2, PHPT1, PIEZO1, PIM3, PKD1, PKDCC, PLA2G4B, PLA2G4C, PLAAT4, PLAGL1, PLBD1, PLCB2, PLCB3, PLCD4, PLCG1, PLCH1, PLEKHH2, PLEKHH3, PLIN4, PLPP4, PLXNA1, PLXNB1, PNP, PNPLA6, POC1A, PODN, POLE, POLE2, POLR1H, POLR2F, POLR2H, POLR2J3, POMZP3, POP5, POPDC2, POU5F2, POU6F2, PP2D1, PPDPF, PPFIBP2, PPP1R14B, PPP1R16A, PPP1R1A, PPP2R3B, PRCP, PRDM6, PREB, PRICKLE4, PRKRIP1, PRPH2, PRR14, PRR7, PSMC3IP, PTGES, PXDC1, PYGM, QRICH2, RAB32, RAB34, RAB41, RAB9A, RAD54L, RADIL, RARA, RASIP1, RASSF8, RASSF9, RBM14, RBM38, RBM44, RCC1, RCN1, REC114, RECQL4, REEP4, RELA, RELL1, RFNG, RFX2, RGCC, RGMA, RGS19, RGS20, RHBDF1, RHBDF2, RHOQ, RIPK2, RIPOR3, RNASEH2A, RNASEH2B, RNASEH2C, RNF135, RNF166, RNF39, RPIA, RPL36A, RPS27L, RPS6KB2, RSAD1, RSKR, RWDD2B, S100A6, SACK1B, SAFB2, SAMD9L, SAMSN1, SASH1, SBNO2, SCGB2B2, SCNN1D, SCRIB, SDCBP2, SDF2, SDK2, SEC61B, SELENBP1, SELENOK, SEMA3A, SERF1B, SERHL2, SERP1, SERPINB12, SERTAD4, SESN2, SGCZ, SGO1, SH2B2, SH3GL1, SHC2, SHCBP1, SHKBP1, SIGLEC16, SIPA1L3, SIRT7, SLAMF8, SLC12A7, SLC13A3, SLC15A3, SLC16A10, SLC16A5, SLC19A1, SLC19A3, SLC22A13, SLC22A7, SLC24A2, SLC24A4, SLC25A19, SLC25A45, SLC25A48, SLC26A1, SLC26A4, SLC26A5, SLC26A6, SLC27A5, SLC2A4RG, SLC2A8, SLC30A1, SLC38A2, SLC38A5, SLC3A2, SLC4A1, SLC4A11, SLC52A1, SLC61A1, SLC7A2, SLC7A5, SLCO4A1, SLFNL1, SLX9, SMIM10, SMIM26, SMN1, SMO, SMOX, SNAP23, SNED1, SNN, SNRNP48, SNTN, SNX21, SOWAHA, SOX12, SOX15, SOX21, SOX9, SP140L, SPACA6, SPARC, SPATA2L, SPATA31F1, SPATA31G1, SPATA6, SPDYA, SPDYE11, SPDYE17, SPHKAP, SPI1, SPINDOC, SPR, SPX, SQOR, SQSTM1, SRARP, SRRM5, SS18L2, ST6GALNAC2, ST6GALNAC4, STAP2, STARD10, STARD3, STARD7, STARD8, STIP1, STK31, STK39, STK40, STX10, SUGCT, SULT1C4, SUN2, SVEP1, SYCP3, SYDE1, SYNPO2L, SYPL2, TACR1, TAF15, TAF1C, TAFA4, TAP1, TAS1R3, TAS2R4, TBX15, TC2N, TCF3, TCIM, TDRD6, TEAD2, TEAD3, TEC, TEK, TEN1, TENM1, TEX14, TEX26, TEX9, TFEB, TFRC, TGIF2, TGM1, TGM2, THAP11, THAP3, THEMIS, THOC3, THOC6, TIMM22, TKT, TLCD1, TLCD3A, TLR3, TM4SF1, TMCO4, TMED1, TMEM100, TMEM101, TMEM106C, TMEM121B, TMEM132A, TMEM158, TMEM161A, TMEM169, TMEM176A, TMEM176B, TMEM184A, TMEM204, TMEM218, TMEM220, TMEM272, TMEM35B, TMEM38B, TMEM45B, TMEM47, TMEM51, TMEM79, TMEM80, TMPRSS11D, TMUB1, TNFRSF1A, TNIP2, TOPORS, TOX, TP53AIP1, TP53I13, TPD52L1, TPRKB, TRABD, TRADD, TRAF2, TRAF4, TRAF5, TRIL, TRIM11, TRIM17, TRIM47, TRIM67, TRIM7, TRIM8, TRIP10, TRPC5OS, TSPAN1, TSPAN17, TSPAN2, TSPAN33, TSPO, TSSK3, TTC21A, TTC31, TTC32, TUBB1, TUSC1, UBALD1, UBTD1, ULBP1, UNK, UQCC3, USP21, VAMP1, VAT1L, VPS37D, VPS9D1, VSIG10L, WAS, WBP2NL, WDFY4, WDR93, WFDC2, WNT4, WNT5B, WNT7A, WSCD1, XBP1, XRCC4, XRRA1, YEATS4, ZBTB7C, ZCWPW2, ZFAND2A, ZFHX2, ZFP69, ZFTRAF1, ZGLP1, ZGPAT, ZIC1, ZIC4, ZMAT1, ZNF135, ZNF140, ZNF184, ZNF219, ZNF316, ZNF33B, ZNF358, ZNF385D, ZNF408, ZNF436, ZNF444, ZNF468, ZNF473, ZNF487, ZNF513, ZNF517, ZNF534, ZNF552, ZNF57, ZNF572, ZNF579, ZNF598, ZNF672, ZNF696, ZNF714, ZNF732, ZNF763, ZNF786, ZNF787, ZNF83, ZNF845, ZNF852, ZNF99, ZSCAN31, ZSWIM3
Column: Table_3.XLSX-Female_parietal_neocortex-gene_symbol
Caption: Click here for additional data file

Genes (1209): A2ML1, AARD, ABCB5, ABCD1, ABHD14A, ABHD17A, ABI3, ACAT2, ACOT2, ACP7, ACSL5, ADAM28, ADAM8, ADAMTS19, ADAMTS6, ADAMTSL4, ADAP1, ADCK5, ADGRA2, ADGRF5, ADGRG1, ADGRL4, ADORA1, ADORA3, ADRA2C, AFMID, AGPAT2, AGRN, AHDC1, AHRR, AIFM3, AIMP2, AJAP1, AK8, AK9, AKR1E2, AKR7A3, AKT3, ALDH16A1, ALKBH2, ALX3, AMZ1, ANO7, ANO8, ANPEP, APBA3, APC2, APLN, APOE, APOL1, APOL3, APOLD1, ARF6, ARHGAP15, ARHGAP23, ARHGAP28, ARHGAP39, ARHGAP6, ARHGEF10L, ARHGEF40, ARID3A, ARID5A, ARL17A, ARMC5, ARPC1B, ARPC4-TTLL3, ARRDC2, ARRDC5, ARSI, ARSL, ARVCF, ASB11, ASIC3, ASPRV1, ATAD5, ATF4, ATIC, ATP13A5, ATP1B2, ATP1B3, ATP2B1, ATP2C2, ATP6V0C, ATP6V0E2, ATP6V1E2, ATP8B4, ATRNL1, AURKA, AVPR1A, B3GAT2, B4GALNT4, B4GALT2, BAD, BAHCC1, BAIAP3, BATF3, BBC3, BCL6, BEAN1, BEND5, BHLHE41, BMP2, BMPER, BOC, BORCS6, BRICD5, BST2, BTG2, BTN2A2, BTN3A1, BTN3A3, C11orf42, C11orf65, C12orf56, C15orf61, C16orf46, C16orf89, C17orf107, C19orf25, C19orf44, C1QL1, C1QL2, C1QTNF1, C1orf159, C1orf226, C1orf35, C2CD4C, C2orf92, C5orf63, C8orf48, C8orf82, CA11, CA3, CABP7, CACTIN, CAMK1, CAMKK2, CAPN15, CARD6, CARNMT1, CASKIN2, CASP2, CASP4, CASP6, CASS4, CASTOR1, CASZ1, CAVIN1, CBLN3, CBX6, CBX8, CCDC148, CCDC160, CCDC163, CCDC170, CCDC183, CCDC198, CCDC71L, CCDC73, CCDC80, CCDC85B, CCDC88B, CCDC9, CCDC9B, CCL28, CCM2, CCM2L, CCNA2, CCND1, CCND2, CD3G, CD5, CD53, CD86, CD96, CD99, CDCA3, CDH11, CDH13, CDH3, CDH5, CDHR1, CDIN1, CDK14, CDKL4, CEMP1, CENPB, CENPE, CENPH, CENPI, CENPW, CERS1, CFAP20DC, CFAP300, CFAP36, CFAP58, CFAP61, CFAP69, CFH, CHCHD4, CHPF, CHRNA4, CHRNE, CHST12, CHST2, CHST3, CHST6, CIB1, CIC, CIP2A, CITED4, CLDN18, CLDN5, CLEC14A, CLEC1A, CLEC7A, CLN3, CMC4, CMTM8, CNKSR1, CNTD1, CNTNAP3B, COL11A1, COL27A1, COL4A2, COL4A3, COL6A1, COL6A6, COLEC12, COQ10A, COQ8B, CORO7, COX14, COX17, COX7A1, CPED1, CPLANE2, CPVL, CRB2, CRELD2, CREM, CRIP2, CRISPLD1, CRISPLD2, CROCC, CSF1R, CSF3R, CSNK1G2, CTCFL, CTSL, CX3CL1, CXCL5, CYB561A3, CYBA, CYP1A2, CYP3A5, CYTH4, D2HGDH, DAAM2, DAB2IP, DACT3, DAND5, DCDC2B, DCN, DCT, DDAH2, DDT, DDX11, DEAF1, DECR2, DEF6, DEMA1, DENND1C, DGKQ, DHFR, DHRS1, DHRS13, DHX58, DIPK1B, DMAP1, DNAAF19, DNAH14, DNAJB5, DNLZ, DNMT3B, DOC2B, DOCK2, DOCK6, DOHH, DOK5, DOT1L, DPH3, DPM3, DPP7, DPY19L1, DRC1, DUSP23, DUSP6, DUSP9, DVL1, DYNC2I2, E2F1, E2F6, E4F1, EBF1, EBF3, ECI1, ECM2, EDA2R, EEPD1, EFEMP2, EGLN2, EHD2, EID3, EIF4A2, EIF4E, ELN, EME1, EMILIN1, EMILIN2, EML3, ENDOG, ENG, ENHO, ENKD1, ENSA, EPHB4, ERAP2, ERG, ERP29, ERRFI1, ESAM, ESRRA, ETV1, ETV5, EVI5L, EYA2, EYA4, FADD, FADS2, FAHD2B, FAM107A, FAM110C, FAM110D, FAM111A, FAM135B, FAM156A, FAM156B, FAM20A, FAM20C, FAM43A, FAM50B, FANCA, FANCG, FASN, FAT1, FBXL15, FBXL19, FBXO2, FBXW5, FCAR, FCGR2A, FDX2, FER1L5, FES, FEZF2, FGD3, FGFR3, FHIP1A, FICD, FITM2, FJX1, FKBP2, FKBP7, FKBPL, FKRP, FLNA, FLRT1, FLT1, FMNL1, FMO4, FN1, FOSL2, FOXM1, FRAT2, FRMD6, FSIP2, FSTL3, FURIN, FUS, FZD8, GABRE, GAREM2, GAS2L1, GAS6, GCH1, GCHFR, GCNT2, GEM, GFAP, GFRA1, GGTA1, GIMAP2, GIMAP6, GIMAP7, GJA4, GK5, GLA, GLI4, GLIPR1L1, GLUL, GMEB2, GMNN, GNA11, GNA14, GNB1L, GNB3, GNG7, GOLGA8B, GOLGA8R, GPAT2, GPC1, GPC2, GPR143, GPR160, GPR17, GPR34, GPR35, GPR88, GPRC5C, GPSM1, GPT, GPX7, GRIK3, GRIP1, GSTM4, GSTO2, GYPE, H2AC21, H2BC11, H3-3A, H3C4, HAGHL, HAUS1, HAVCR1, HCCS, HCN2, HDAC1, HEG1, HELLS, HELZ2, HEPN1, HERC6, HES1, HES6, HEXD, HEXIM1, HEY2, HEYL, HLA-DMA, HLA-DMB, HMBS, HMGN2, HMGN5, HNF1A, HOMER1, HOMER3, HPSE2, HRH1, HRH4, HS3ST1, HS3ST4, HSD17B7, HSPBP1, HTR2B, HTR4, HYAL1, HYAL2, IAPP, ICAM2, ICAM3, ID3, IDUA, IER2, IER3, IFIH1, IFIT2, IFIT3, IFITM10, IGF2BP3, IGSF1, IGSF10, IGSF6, IKZF1, IL15RA, IL17D, IL17RC, IL4R, IL7, IMPDH1, IMPG2, INAFM1, ING2, INSM1, INSYN1, INTS1, IPO4, IRAG1, IRF2BPL, IRF7, ISYNA1, ITGA1, ITGA10, ITGA7, ITGA8, ITGB3BP, ITPKB, ITPKC, ITPR3, JAG1, JUND, KANK2, KBTBD8, KCNA5, KCNF1, KCNG2, KCNH6, KCNIP1, KCNIP3, KCNK1, KCNK12, KCNK2, KCNV2, KCTD11, KDELR3, KDR, KIF11, KIF14, KIF26B, KIF5C, KITLG, KLC3, KLF13, KLF16, KLF4, KLF6, KLHL35, KLHL41, KNOP1, LAMA2, LAMA5, LAMC3, LAMTOR3, LDHAL6A, LDLR, LDLRAD3, LENG9, LFNG, LGALS9, LHFPL1, LILRB1, LILRB3, LIME1, LIMK2, LIN9, LIPT1, LLGL2, LMNTD1, LMTK1, LOC102723564, LOC102723750, LOC102724200, LONRF3, LRFN3, LRFN4, LRGUK, LRIF1, LRIG1, LRIT3, LRMDA, LRRC3, LRRC32, LRRC37A2, LRRC4B, LRRC75B, LRRC9, LRRN3, LTBP2, LTBR, LY6G5B, LY86, LYLDT1, LYRM9, LYVE1, MAD2L2, MAFK, MAMSTR, MAN1A1, MAN1A2, MAP3K10, MAP3K14, MAP3K15, MAP3K6, MAP4K1, MAPK10, MAPKAPK2, MASP1, MASP2, MBD3, MBLAC1, MCF2L, MCM3, MCM5, MCOLN3, MCRIP2, MCUB, MDH1B, MDK, MELTF, MERTK, METRNL, METTL22, METTL25, MFHAS1, MGAT3, MGMT, MIB2, MICALL1, MICALL2, MID1IP1, MIDN, MIEN1, MMD2, MMP15, MMRN2, MN1, MNT, MON1A, MOSMO, MOV10, MPEG1, MPL, MPST, MRC2, MRGPRX3, MRPL34, MRPL41, MS4A2, MS4A4E, MSI1, MT1M, MT1X, MT2A, MTFP1, MTLN, MTRES1, MTSS2, MTUS1, MVP, MXRA7, MXRA8, MYCT1, MYH9, MYO15B, MYO1C, MYOF, MYPOP, MZT2B, NAALAD2, NAB2, NACC2, NALF2, NANOG, NBEAL2, NBPF11, NBPF26, NBPF6, NCAPD2, NCF4, NCKAP5L, NDRG1, NDUFAF4, NEB, NECTIN2, NEDD9, NES, NETO2, NFAM1, NFATC4, NFIC, NFKBIA, NHERF1, NHERF2, NHS, NIBAN1, NIBAN2, NIT2, NKAIN3, NKAPL, NLRC4, NLRC5, NME3, NOCT, NOD1, NOMO2, NOSTRIN, NOTCH4, NPDC1, NR1D1, NR1H2, NR2E3, NR2F6, NSMF, NTN5, NTNG2, NUAK1, NUBP2, NUDT1, NUDT3, NUDT6, NUMBL, NUTM2G, NWD1, NXPE1, OARD1, OCIAD2, OLFM2, OPN3, OR10AD1, OSCAR, OSMR, OVGP1, P2RX4, P2RY6, PALM, PALM2AKAP2, PALMD, PAN2, PANX1, PAPSS2, PAQR5, PAQR6, PAXX, PBDC1, PCDH18, PCED1B, PCNA, PCNT, PDCD1LG2, PDE11A, PDE4DIP, PDGFB, PDIA2, PDLIM2, PDPR, PEAR1, PEBP4, PECAM1, PEPD, PFKFB3, PFKP, PGAP6, PHETA2, PHF23, PHF7, PHLDA1, PHLDA3, PHRF1, PIEZO1, PILRA, PIM1, PIM2, PIM3, PINX1, PITPNC1, PKD1, PKD2L2, PKN3, PLA2G4E, PLAAT4, PLAG1, PLAT, PLBD1, PLCD3, PLCH2, PLCL2, PLCXD1, PLEC, PLEKHM2, PLEKHO2, PLIN4, PLIN5, PLK3, PLK4, PLOD2, PLP2, PLXNA2, PLXNB1, PLXNB2, PLXNB3, PMEPA1, PMFBP1, PML, PMP2, PNPLA3, POC1A, POLD1, POLE, POLE2, POLR2J2, POLR2J3, POLR2L, POP1, POPDC3, POU3F3, POU6F2, PP2D1, PPP1R12C, PPP1R16A, PPP1R37, PPP1R9B, PRDM16, PRDM7, PRELP, PRIM1, PRIM2, PRKCZ, PRMT2IP, PRMT3, PROCA1, PRPH2, PRR16, PRRX1, PRSS37, PRSS48, PRX, PSAPL1, PSD2, PSMB10, PSMC3IP, PTCH1, PTCHD1, PTGDS, PTP4A3, PTPN9, PTRH1, PUS3, PWWP3B, PXDC1, PXDN, PYGM, R3HDM4, RAB39A, RAB3IL1, RAB40A, RAB40C, RAB5IF, RABEP2, RAD51AP1, RADIL, RADX, RALB, RAMP2, RAMP3, RARA, RARB, RARRES1, RARRES2, RASD1, RASIP1, RASL10B, RBM44, RBM47, RBMS3, RBPMS, RCC1, RDH10, RECQL4, REEP6, RELL1, RELT, REXO1, RFNG, RFX4, RGMA, RGPD8, RGS14, RGS22, RGS5, RHBDF1, RHPN2, RIBC1, RILP, RMI1, RNASEH2A, RND3, RNF126, RNF17, RNPEPL1, ROM1, ROPN1L, RPL36A, RPS16, RPS6KA4, RRP12, RRS1, RTL9, RWDD2B, RXRG, RYR3, S100A11, S1PR3, SACK1E, SAMD1, SAMD13, SAMD15, SAMD4A, SAPCD2, SBF1, SBNO2, SCAF1, SCARF1, SCG2, SCGB2B2, SCLY, SCN1B, SCN9A, SCNM1, SCRIB, SDC3, SDC4, SDK2, SEC31B, SELENOO, SENP3, SERTAD3, SERTAD4, SGF29, SGK3, SGMS2, SGSH, SH3BP2, SHC2, SHCBP1, SIPA1L2, SLC10A5, SLC15A3, SLC16A3, SLC16A9, SLC19A1, SLC24A1, SLC25A25, SLC25A26, SLC25A41, SLC25A43, SLC25A48, SLC26A1, SLC26A4, SLC27A5, SLC2A1, SLC30A5, SLC33A2, SLC35E2B, SLC38A2, SLC38A3, SLC38A5, SLC39A14, SLC4A11, SLC4A7, SLC52A2, SLC5A6, SLC67A2, SLC6A12, SLC75A1, SLC7A2, SLC8A1, SLC9A3, SLCO1C1, SLCO4A1, SLCO4C1, SLFN13, SLFN5, SMIM29, SMIM45, SNAPC2, SNRNP25, SNRNP35, SOCS2, SORCS2, SOX15, SP140, SPACA6, SPATA18, SPATC1L, SPDYA, SPDYE11, SPHK2, SPI1, SPMIP4, SPNS2, SPPL2A, SPPL2B, SPRED3, SPRN, SPRY4, SPSB1, SPTBN5, SRARP, SRXN1, SS18L2, SSTR2, ST3GAL2, STAB1, STAP2, STARD10, STARD4, STARD5, STARD8, STAT1, STEAP1B, STEAP3, STEAP4, STUM, STX11, SULF1, SUN2, SUSD1, SYDE1, SYK, SYNJ2, SYPL2, SYT15, TAF13, TAF5, TAFA5, TAGLN2, TAL1, TAMALIN, TAPBPL, TARBP1, TAS2R5, TASL, TBC1D10A, TBC1D10C, TBX15, TBX3, TBXAS1, TCEAL2, TCEAL5, TCF19, TCN2, TDRD9, TEAD2, TEAD3, TEC, TEDC1, TELO2, TEX26, TEX30, TFAP2E, TFPT, TGFBI, TGM2, THAP7, THBS2, THEM6, TICRR, TIGAR, TIGD4, TIMM17A, TLCD3A, TLE2, TLE5, TLNRD1, TLR3, TM4SF1, TMEM115, TMEM123, TMEM126A, TMEM129, TMEM132A, TMEM132E, TMEM150A, TMEM150B, TMEM160, TMEM183A, TMEM187, TMEM198, TMEM200C, TMEM204, TMEM220, TMEM221, TMEM229A, TMEM259, TMEM266, TMEM74, TMEM79, TMEM86B, TMIGD3, TMUB1, TNFAIP2, TNFRSF1A, TNK2, TNS2, TOM1L1, TOP1MT, TP53I11, TPRA1, TPST1, TRADD, TRAF3, TRIL, TRIM47, TRIM6, TRIM61, TRIP10, TRIP13, TRIR, TRPC3, TRPC5OS, TRPC6, TRPT1, TRPV6, TSC22D4, TSPAN4, TSPO, TTC21A, TTC23L, TTC32, TTC38, TTC8, TTPA, TTYH1, TTYH3, TUBB1, TUBB6, TYW1B, TYW3, U2AF1, UAP1, UBALD1, UBASH3B, UBL4A, ULBP1, UNC5B, UQCC4, USE1, USP50, UST, VASP, VILL, VPS51, VWC2, WBP2NL, WDR93, WEE1, WFDC1, WFS1, WIZ, WWTR1, XBP1, XKRX, XYLT1, YBX3, ZBTB32, ZBTB7B, ZC3H12A, ZCWPW2, ZDHHC11B, ZDHHC22, ZDHHC8, ZFP37, ZFTA, ZFYVE28, ZIC1, ZMIZ1, ZNF16, ZNF19, ZNF205, ZNF208, ZNF219, ZNF232, ZNF316, ZNF358, ZNF385D, ZNF408, ZNF442, ZNF444, ZNF449, ZNF513, ZNF517, ZNF530, ZNF563, ZNF575, ZNF576, ZNF579, ZNF593, ZNF596, ZNF600, ZNF670, ZNF672, ZNF728, ZNF771, ZNF775, ZNF787, ZNF853, ZSWIM4, ZSWIM7, ZSWIM9
Column: Table_3.XLSX-male_parietal_neocortex-gene_symbol
Caption: Click here for additional data file

Paper: PMC9813497 (part 2 of 3)
